Paper: PMC10067856
Source: Rummagene, which extracts columns of genes from supplementary tables. Genes are given as human symbols even where the study used another organism, and not in the table's order.

Column: 41598_2023_32308_MOESM1_ESM.xlsx-cell_types_and_gene_markers-Unnamed_3
Caption: out to assign gene ontology, if possible. For example, upon further curation the unannotated ENSGAL000000**1**  Supplementary Table 1
Genes (8): CD74, TCF7, CXCL13, JCHAIN, HDC, IGF1R, FTH1, TMSB4X

Column: 41598_2023_32308_MOESM1_ESM.xlsx-cell_types_and_gene_markers-Unnamed_4
Caption: out to assign gene ontology, if possible. For example, upon further curation the unannotated ENSGAL000000**1**  Supplementary Table 1
Genes (10): EEF2, IFI30, CD79B, HSP90B1, H3-5, FTH1, CSTA, XCL1, RORC, CD3D

Column: 41598_2023_32308_MOESM1_ESM.xlsx-cell_types_and_gene_markers-Unnamed_5
Caption: out to assign gene ontology, if possible. For example, upon further curation the unannotated ENSGAL000000**1**  Supplementary Table 1
Genes (9): TARP, TCF7, PPIB, TMSB15B, GRAP2, CD3E, TPM2, HVCN1, TGM4

Column: 41598_2023_32308_MOESM1_ESM.xlsx-cell_types_and_gene_markers-Unnamed_7
Caption: out to assign gene ontology, if possible. For example, upon further curation the unannotated ENSGAL000000**1**  Supplementary Table 1
Genes (9): IL7R, SERP1, S100A6, GATA2, RPLP2, HPSE, BCL11A, ACTG1, MT4

Column: 41598_2023_32308_MOESM1_ESM.xlsx-cell_types_and_gene_markers-Unnamed_8
Caption: out to assign gene ontology, if possible. For example, upon further curation the unannotated ENSGAL000000**1**  Supplementary Table 1
Genes (12): SH3BGRL3, NRIP1, SEC61G, TARP, GZMA, B2M, S100A10, KLF2, TMSB15B, GPX1, SAT1, TMSB4X

Column: 41598_2023_32308_MOESM1_ESM.xlsx-cell_types_and_gene_markers-Unnamed_9
Caption: out to assign gene ontology, if possible. For example, upon further curation the unannotated ENSGAL000000**1**  Supplementary Table 1
Genes (9): HERC2, CD8B2, TUBB1, EMB, SPIC, CD3D, IFI30, MYC, FKBP11

Column: 41598_2023_32308_MOESM1_ESM.xlsx-cell_types_and_gene_markers-Unnamed_10
Caption: out to assign gene ontology, if possible. For example, upon further curation the unannotated ENSGAL000000**1**  Supplementary Table 1
Genes (9): RPS19, SLC45A3, PMP22, AHR, GPX1, SEC61B, FN1, IL2RB, EEF1A1

Column: 41598_2023_32308_MOESM1_ESM.xlsx-cell_types_and_gene_markers-Unnamed_11
Caption: out to assign gene ontology, if possible. For example, upon further curation the unannotated ENSGAL000000**1**  Supplementary Table 1
Genes (11): CLEC4F, LY86, MARCO, MT-ND6, MANF, PIK3R6, RAB27A, IL7R, AIF1L, FOS, SYTL1

Column: 41598_2023_32308_MOESM1_ESM.xlsx-cell_types_and_gene_markers-Unnamed_12
Caption: out to assign gene ontology, if possible. For example, upon further curation the unannotated ENSGAL000000**1**  Supplementary Table 1
Genes (10): ADSL, S100A11, DDX5, HDLBP, SUSD1, BASP1, CCL1, ACTB, MT-ND3, ITGA2B

Column: 41598_2023_32308_MOESM1_ESM.xlsx-cell_types_and_gene_markers-Unnamed_13
Caption: out to assign gene ontology, if possible. For example, upon further curation the unannotated ENSGAL000000**1**  Supplementary Table 1
Genes (10): CD74, CTSS, ATP1B1, CD28, CD7, CRIP1, PDIA4, FTH1, GPX1, KLF13

Column: 41598_2023_32308_MOESM1_ESM.xlsx-cell_types_and_gene_markers-Unnamed_14
Caption: out to assign gene ontology, if possible. For example, upon further curation the unannotated ENSGAL000000**1**  Supplementary Table 1
Genes (11): FOS, FCER1G, RGS3, SSR2, TNS1, CDC42, GNG10, GRAPL, ID2, SPINK2, RGS18

Column: 41598_2023_32308_MOESM1_ESM.xlsx-cell_types_and_gene_markers-Unnamed_15
Caption: out to assign gene ontology, if possible. For example, upon further curation the unannotated ENSGAL000000**1**  Supplementary Table 1
Genes (12): STIM1, TRD, TESC, HSPA5, LBH, GNG5, HINT1, DOK3, CDK5RAP1, DRD4, CCL26, RPS28

Column: 41598_2023_32308_MOESM1_ESM.xlsx-cell_types_and_gene_markers-Unnamed_16
Caption: out to assign gene ontology, if possible. For example, upon further curation the unannotated ENSGAL000000**1**  Supplementary Table 1
Genes (11): RPS11, CST7, ANXA1, SSR1, C1QC, JUN, BASP1, CD247, RARRES2, MYL12A, ADD3

Column: 41598_2023_32308_MOESM1_ESM.xlsx-cell_types_and_gene_markers-Unnamed_17
Caption: out to assign gene ontology, if possible. For example, upon further curation the unannotated ENSGAL000000**1**  Supplementary Table 1
Genes (10): ANXA2, ATAD2B, CCNI, MARK3, TPT1, GNLY, AGTR2, CSRP1, CST3, PDIA6

Column: 41598_2023_32308_MOESM1_ESM.xlsx-cell_types_and_gene_markers-Unnamed_18
Caption: out to assign gene ontology, if possible. For example, upon further curation the unannotated ENSGAL000000**1**  Supplementary Table 1
Genes (8): IRF8, MT-ND1, B2M, PRDX4, RORA, BIN2, SATB1, FKBP5

Column: 41598_2023_32308_MOESM1_ESM.xlsx-cell_types_and_gene_markers-Unnamed_19
Caption: out to assign gene ontology, if possible. For example, upon further curation the unannotated ENSGAL000000**1**  Supplementary Table 1
Genes (8): CD8A, C1QB, LYN, PTPN6, RRBP1, S100A10, ITM2A, ARHGAP15

Column: 41598_2023_32308_MOESM1_ESM.xlsx-cell_types_and_gene_markers-Unnamed_20
Caption: out to assign gene ontology, if possible. For example, upon further curation the unannotated ENSGAL000000**1**  Supplementary Table 1
Genes (11): ZMYND11, BNIP3L, SCIN, IGLL1, LMAN1L, TLN1, NMRK2, SAT1, RPS15, ABCA2, ASS1

Column: 41598_2023_32308_MOESM1_ESM.xlsx-cell_types_and_gene_markers-Unnamed_21
Caption: out to assign gene ontology, if possible. For example, upon further curation the unannotated ENSGAL000000**1**  Supplementary Table 1
Genes (11): TNFAIP2, VIM, RPS11, RPS23, DUSP1, C1QA, CD3D, ERLEC1, ENO1, RPS15, TAGAP

Column: 41598_2023_32308_MOESM2_ESM.xlsx-Bulk_T_cells-Unnamed_3
Caption: greater in the MD susceptible birds than in resistant birds (Fig. 4B; Suppl. Tables **2**)  Supplementary Table 2
Genes (53): ALDOC, SNRPD1, UQCRHL, UQCR10, MAPRE2, H2AZ1, FKBP5, SEC61B, GAPDH, JUN, RAN, CYCS, DUT, PPIB, HSPD1, PRELID1, HSPE1, TRD, NUDT16L1, PNRC1, HMGN4, PGAM1, TPI1, DDX5, C1QBP, SMC2, BTG1, GZMA, H2AZ2, SNRPF, RRM2, HMGB2, DBI, HMGB1, LDHA, SNRPE, PTPRC, IL7R, UBE2C, ATP5MC3, PCNA, TXN, GNG2, ACTB, GNLY, TUBA1B, H3-5, LDHB, NPM3, CXCR4, TCF7, PPIA, ENO1

Column: 41598_2023_32308_MOESM2_ESM.xlsx-antigen_presenting_B_cells-gene
Caption: greater in the MD susceptible birds than in resistant birds (Fig. 4B; Suppl. Tables **2**)  Supplementary Table 2
Genes (53): BCL11A, IFIT5, DDX5, PNRC1, GRAPL, GZMA, NDUFA12, IGLL1, FOS, SNRPD3, CD79B, SH2D6, NDUFAB1, UQCR10, ZYX, BTG1, DUT, PRELID1, TXN, SNU13, UBE2S, SNRPE, HVCN1, TUBA1B, GNG4, PGAM1, BASP1, GCSH, PCNA, LDHB, IFI6, CYCS, SEC61B, ANKRD11, TMSB15B, IFI30, DOK3, ANKRD44, GAPDH, POLR1D, PPIB, CDCA3, HSPE1, ACTR2, CD74, HSPA5, NPM3, TMEM131, PIK3AP1, PCBP2, PTPN6, GNLY, HSPD1

Column: 41598_2023_32308_MOESM2_ESM.xlsx-Effector_T_gammadelta-gene
Caption: greater in the MD susceptible birds than in resistant birds (Fig. 4B; Suppl. Tables **2**)  Supplementary Table 2
Genes (54): SNRPD1, YTHDC1, ALDOC, GNG2, GRK3, FKBP5, PSMA7, TUBA1B, HSPE1, SMC2, PPIA, HMGB1, LCP2, CCL1, CXCR4, TCF7, FOXG1, UQCR11, HBA1, GALNT1, C1QBP, H2AZ1, LDHA, DBI, COX5B, PRELID1, UQCR10, PGAM1, GAPDH, NDUFB3, RAN, ATP5MC1, HMGB2, H2AZ2, BTG1, PCNA, EIF4EBP1, SNRPE, CYCS, AGTR2, VAV3, NCOR2, SNRPF, ENO1, GZMA, MARK3, ATP5MC3, TMEM131, GLCCI1, HINT2, UQCRHL, LDHB, TXN, HERC2

Column: 41598_2023_32308_MOESM2_ESM.xlsx-T_cells_γδ_enriched-gene
Caption: greater in the MD susceptible birds than in resistant birds (Fig. 4B; Suppl. Tables **2**)  Supplementary Table 2
Genes (79): BASP1, SMC2, H3-5, RRM2, CD3E, TXN, HSPE1, SNRPE, CD74, ARHGEF3, FKBP5, RAN, SMAP2, C1QBP, KMT2E, IL7R, ITM2A, TK1, PRDX1, NPM3, TCF7, RGS1, CRY1, FOS, ADD3, UQCR10, HMGN4, CCR6, PRELID1, S100A11, PGAM1, KPNA2, TSC22D4, NRK, KPNB1, GNLY, RPL22L1, PCNA, LBH, IFI27L2, ANXA6, KLF6, GPX1, HYPK, BTG2, GZMA, ENO1, TOP2A, UBE2C, TAGAP, H2AZ1, TRD, ALDOC, PNRC1, ITGA4, JUN, TSPAN13, DDX5, SNRPF, ST6GAL1, TARP, SNU13, HMGB2, IFI6, EIF3G, DUT, BTG1, DRD4, MT-ND1, LDHB, SNRPD1, TUBA1B, RORC, GAPDH, TOMM6, PFDN5, PTPRC, KLF13, HSPD1

Column: 41598_2023_32308_MOESM2_ESM.xlsx-Antigen-presenting_myeloid_cell-gene
Caption: greater in the MD susceptible birds than in resistant birds (Fig. 4B; Suppl. Tables **2**)  Supplementary Table 2
Genes (24): GNLY, EIF3I, CD74, NPM3, NOP56, HELLS, SNRPE, MAPK4, H2AZ1, LYZ, BTG2, GZMA, SRSF1, TIMM8A, MRPL27, JCHAIN, GABARAPL1, NIP7, HSPE1, ETS1, LAPTM4A, LDHB, S100A10, GAPDH

Column: 41598_2023_32308_MOESM2_ESM.xlsx-plasma_B_cells-gene
Caption: greater in the MD susceptible birds than in resistant birds (Fig. 4B; Suppl. Tables **2**)  Supplementary Table 2
Genes (38): CD63, HDLBP, ITM2A, GZMA, JCHAIN, ANP32E, LITAF, HSP90AA1, HMGN4, TIMM8A, PDIA4, GNLY, ALDOC, TUBA1B, NUCLEOLIN, MT-ATP8, HSPE1, FKBP11, EDEM3, TMSB4X, SAP18, LMAN1L, SSB, HMGB1, IGLL1, SNU13, PDCD4, ACTB, ERH, PCNA, CCT7, PNRC1, NPM3, SRSF3, PKLR, UQCR10, HBA1, FKBP1A

Column: 41598_2023_32308_MOESM2_ESM.xlsx-T_cells_1-gene
Caption: greater in the MD susceptible birds than in resistant birds (Fig. 4B; Suppl. Tables **2**)  Supplementary Table 2
Genes (123): MT-ND4, USP48, CD74, BUB1B, OGDH, PGAM1, IREB2, MT-ND6, RPS6KA5, DUSP1, SURF2, BLOC1S5, PTPRC, TIMM17B, TUBA1B, PDIA3, DUT, DDX5, MT-ATP6, NDUFB6, KGD4, DIAPH2, CCNI, IST1, IL7R, SUPT4H1, AIFM1, GZMA, GNLY, CD3E, RNF130, HERC2, PPIL1, BRPF1, H2AZ1, KLF13, HSPE1, ZFAND6, EIF6, ASNS, UBE2G2, GAPDH, STAMBPL1, STUB1, STAT1, CMTM7, BZW2, NELFCD, JUN, PKLR, MDH2, KIF18B, SNRPD1, ENO1, PDCD4, PLCG1, TMED7, MDH1, SRPRB, NUSAP1, ALYREF, NIFK, CYB561A3, PCNA, EIF2A, DIDO1, TSHZ2, UQCRFS1, HOPX, SMC2, AKR1A1, AHCTF1, CYRIA, LBR, SNRNP25, H3-5, THEM4, NDUFA5, ZNF593, ENY2, FLAD1, PDF, HINT2, HSPA9, EIF3I, NDUFB2, C22orf39, NEK6, AARS1, PIGBOS1, SNRPN, FKBP1A, UQCRQ, HMGN4, REXO2, SF3B6, MT-ND1, ARAP2, CX3CR1, HMGB2, ATP5PD, EFTUD2, NUDT16L1, CD4, UBE2C, NHP2, KMT2C, ATP6V0B, HYPK, TPT1, TSN, P2RY8, TRD, BTG1, ACTB, MAN1B1, H2AZ2, TUBA3E, RRM2, POLR1D, ADNP, MT-ND5, TCF7

Column: 41598_2023_32308_MOESM2_ESM.xlsx-Granulocytes_1-gene
Caption: greater in the MD susceptible birds than in resistant birds (Fig. 4B; Suppl. Tables **2**)  Supplementary Table 2
Genes (205): CYTH1, PTPRC, PCBP2, BAK1, SSB, EFHD1, MT-ND3, CARD9, CCT8, PSMB3, RPL9, CTSZ, COXFA4, ASS1, FES, FKBP3, NCOA4, MYO9B, MAGOH, CD74, ATP5MC3, PPIL1, NUCLEOLIN, TIPARP, FTH1, FKBP5, CDCA7L, CAPZA1, DDX5, YWHAH, CD83, LASP1, JMJD1C, NDUFA13, ANXA1, HINT2, CELF1, SMC2, TGFBI, NUP85, C1QBP, HBA1, IFI30, HHEX, TAGAP, ABRACL, ANXA2, TLE5, ATP6V0C, DPY30, CTSS, H2AZ2, ERH, CCL4, C1QC, GPX1, LAPTM5, S100A11, NPM3, FLAD1, COX7A2, RHOA, TSC22D4, LTA4H, CCT2, TMSB4X, STK10, SET, RBBP4, EIF3G, TNFRSF21, CTSB, ATP5ME, FGL2, MGST1, LY86, MAFB, TIMP2, GZMA, RPL22L1, WDFY3, IL6R, RAN, LFNG, SDCBP, ATP5MF, PSMA7, NHP2, RAB14, PLSCR1, NFKBIZ, H2AZ1, ITM2A, MYH9, PLXNC1, TPP1, AIF1L, IL2RB, CD8B2, SLC1A6, ARHGEF6, PSMA2, VCAN, AKR1B1, MAPRE1, SNRPE, THYN1, SLIRP, LYN, TCP1, GNG2, RSL24D1, HELLS, RPL36, PNRC1, SNRPD1, DEF6, RRP12, TTYH3, TPPP3, RBM3, HK1, NDUFB3, GLRX3, PIN4, HMOX1, CTSC, VDAC2, JCHAIN, SLC29A1, RGS18, MYDGF, POMP, MECR, MAPRE2, PPDPF, XPA, TPRKB, RNH1, UBB, HMGN4, GNLY, BTG2, C1QB, VIM, NDUFA2, HSPE1, ANP32B, CSF1R, ATP6V0A1, LGMN, SNRPF, ITSN1, TIMM8A, CDK5RAP1, CST3, NRK, CSF3R, CTSV, HMGN1, PARK7, HMGB1, GLO1, SLC35B2, CTSA, MRPL9, ZEB2, SNRPN, RAB5C, FOS, S100A10, CD3D, NPM1, SMAP2, FABP3, ARF1, COX6C, RP2, EIF5B, IL1B, DUSP10, TUBA1B, CD5, SSBP3, ARL4C, RNASEH2B, UQCRQ, C1QA, MRPL27, EMB, STOM, FOXG1, PIGBOS1, EBNA1BP2, PPIA, KPNA2, ALYREF, RASSF2, CD63, WAPL, FN1, NDUFC2, RNASET2, LDHB, GSTA3

Column: 41598_2023_32308_MOESM2_ESM.xlsx-Macrophages_1-gene
Caption: greater in the MD susceptible birds than in resistant birds (Fig. 4B; Suppl. Tables **2**)  Supplementary Table 2
Genes (89): STK26, RGS1, H2AZ2, SNRPF, THYN1, IKZF1, ASNS, BTG1, DNAJC15, PRDX1, SRSF3, BCL2L10, TMEM258, AHCY, NPM3, SF3B3, CSTA, CCT6A, SLC25A39, RNF130, COX6C, ATP6AP1, P2RX7, HMGB3, NDUFAB1, RAN, MRPL9, SERP1, HINT2, RBIS, WDR1, NWD1, EIF3G, PEBP1, UQCR10, MICOS13, TBL1XR1, ITGA2B, NDUFS6, PCNA, FKBP1A, ITM2A, LARP4, PNISR, GNLY, TUBA1B, CCT7, H3-5, OTUB1, TAF13, PDE3B, LCP2, CTBP1, NMRK2, GAPDH, GZMA, SSR1, PPIB, SMC2, PFDN2, HSPD1, CLNS1A, UHRF1, SSR2, SAMM50, NDUFB4, HMGB2, PKLR, ENO1, MRPL35, COX17, PSMB2, MT-ND1, COX5B, RPS27L, KPNA2, FBXO9, NUDT16L1, HMGB1, ATP5MC3, COX7A2L, SNRPE, HSPE1, TNFRSF21, PRPF19, SNAPC5, GPX4, NDUFA1, UQCRHL

Column: 41598_2023_32308_MOESM2_ESM.xlsx-Macrophages_2-gene
Caption: greater in the MD susceptible birds than in resistant birds (Fig. 4B; Suppl. Tables **2**)  Supplementary Table 2
Genes (104): DUSP1, PLK1, FCER1G, PCNA, ANKRD44, S100A10, PSMB4, NDUFA13, SFT2D1, JUN, ADAR, ARPC2, GZMA, GABARAPL1, CSTA, SNU13, SYTL1, UBASH3A, DKC1, CLNS1A, TUBB6, ASNS, PSMC1, NDUFC2, BRPF3, ESD, ANKRD39, SIKE1, HSPA5, CNRIP1, ITGB1, MRPL33, CXCL13, CALML4, CDC26, FLAD1, TGM4, PLAC8L1, GNG5, NUDT16L1, MED28, CYRIA, HOPX, CCNI, PPA1, TUBB4B, CD74, HELLS, RRP12, H3-5, DSTN, HTRA1, MT4, SLA, RAB10, RBM26, BAG5, PPID, S100A11, HPGD, EIF4A2, TMSB15B, NOL9, HSPD1, LYZ, SAT1, HMGB1, SNRPN, MT-ND4, ATP6V1G1, PGAM1, NPM3, PSMD7, XPO7, MCTS1, FANCL, ATP5F1B, ENO1, ZNHIT3, EIF3E, BASP1, GNLY, EVL, GTPBP4, CCND3, SH3BGRL3, SPIC, RAD23A, BZW1, NMRK2, SSB, EMC8, PABPC1, TMSB4X, GNG10, VSIG4, CCL1, WIPF1, DHX36, MARCO, BAK1, RAB1B, PSMD13, FTH1

Column: 41598_2023_32308_MOESM2_ESM.xlsx-Granulocytes_2-gene
Caption: greater in the MD susceptible birds than in resistant birds (Fig. 4B; Suppl. Tables **2**)  Supplementary Table 2
Genes (77): FTH1, TPP1, IDH1, ARPC2, SUMO3, RPL10A, RPL22L1, MRPL35, VPS33B, ABTB1, PTDSS1, CLTB, YBX1, JCHAIN, MRPS7, AP1S2, BASP1, KMT2C, PTP4A2, GATA2, CD3D, ATP5F1B, DBI, FDFT1, CCNI, COX5B, FLI1, SCD5, PKLR, HS3ST1, VDAC2, PPIA, TPT1, SUSD1, SNRPN, PSMA7, IFI30, ATP5MC3, UBL3, GNLY, BTG1, HSPE1, LBH, CRLF2, NMRK2, LYN, PNRC1, TPI1, HS6ST1, ATP6V0B, RAB32, RPS2, CTSD, FCER1G, TNS1, CTBP1, CHCHD10, KIFBP, AGTR2, HDC, CMIP, RIPPLY2, NABP1, SLC45A3, NPM3, ITGB1, ARHGEF12, ALDOC, CCDC93, TIAL1, PLCL2, BTF3, CDK17, NCOA7, FOXG1, CCT6A, ACTB

Column: 41598_2023_32308_MOESM2_ESM.xlsx-T_cells_2-gene
Caption: greater in the MD susceptible birds than in resistant birds (Fig. 4B; Suppl. Tables **2**)  Supplementary Table 2
Genes (46): HBA1, TCF7, EIF3F, GABARAPL1, VAPA, ATP5MC1, HMGB2, NASP, SDHAF2, UBE2C, GNAI2, RPL14, ATP5F1B, TUBB4B, FLAD1, RRM2, EIF3M, ALYREF, MAP2K5, TAGAP, FTH1, NDUFS4, NMRK2, PFDN6, GPX1, GAPDH, ALOX5AP, GNLY, RPS16, TOMM22, MGST3, PPIA, KARS1, ARL4C, GNG2, EI24, TMBIM6, FMC1, COX17, TRD, SMC2, SRSF2, SNU13, GZMA, FOXG1, TSC22D4

Column: 41598_2023_32308_MOESM3_ESM.xlsx-Bulk_T_cells-Unnamed_3
Caption: the MD susceptible birds than in resistant birds (Fig. 4B; Suppl. Tables 2 and **3**)  Supplementary Table 3
Genes (19): ACTB, TRD, H2AZ2, TUBA1B, SMC2, TCF7, MT-ND1, MT-ND3, CDKN2A, MT-ND4, H3-5, ADGRG1, ALDOC, GNLY, LDHA, CX3CR1, GZMA, GNG2, AGTR2

Column: 41598_2023_32308_MOESM3_ESM.xlsx-Effector_T_gammadelta-gene
Caption: the MD susceptible birds than in resistant birds (Fig. 4B; Suppl. Tables 2 and **3**)  Supplementary Table 3
Genes (14): H3-5, GZMA, HBA1, GNLY, IL7R, CCL1, CX3CR1, GNG2, MDH2, TCF7, CDKN2A, HMGB1, LDHA, ADGRG1

Column: 41598_2023_32308_MOESM3_ESM.xlsx-T_cells_γδ_enriched-gene
Caption: the MD susceptible birds than in resistant birds (Fig. 4B; Suppl. Tables 2 and **3**)  Supplementary Table 3
Genes (59): GNAI3, ARPC4, ALDOC, GNG2, UQCR10, DENR, ACTB, MT-ND6, MT-ND4, TOP2A, ATP5ME, TUBA1B, OTUB1, ENO1, CNOT11, UBL7, GPX1, VIM, FKBP5, LDHA, JUN, MT-ND1, CCND3, IFI6, PFDN5, GZMA, CD4, CDC25B, KLF6, PRDX1, HELLS, CD8A, H2AZ2, PGAM1, SNRPD1, GAPDH, SSRP1, BTG2, BASP1, GNLY, SNRPN, BAZ1B, SPCS3, PRPF19, AGTR2, NASP, ARHGAP30, HBA1, IFI27L2, RCSD1, XPA, MT-ND3, JAGN1, CDV3, ADSL, SASS6, CCDC88C, FOS, H3-5

Column: 41598_2023_32308_MOESM3_ESM.xlsx-Antigen-presenting_myeloid_cell-gene
Caption: the MD susceptible birds than in resistant birds (Fig. 4B; Suppl. Tables 2 and **3**)  Supplementary Table 3
Genes (14): FKBP5, FABP5, GZMA, JCHAIN, HMOX1, TNFAIP2, ASS1, OASL, CTSD, FABP7, GNLY, IFIT5, GPX1, COXFA4L3

Column: 41598_2023_32308_MOESM3_ESM.xlsx-plasma_B_cells-gene
Caption: the MD susceptible birds than in resistant birds (Fig. 4B; Suppl. Tables 2 and **3**)  Supplementary Table 3
Genes (63): LY6E, ARF6, ADAM10, EZH2, ARPC1B, RFC5, CFDP1, CAB39, SSRP1, GNLY, GET4, EHD3, IRAK2, RAC2, HSPE1, ADSS2, MRPS18A, HADH, ZNF830, HDLBP, GABARAPL1, SCIN, USP14, ALDOC, ACTB, GNAI2, CHMP1B, RFC1, LIMD2, UHMK1, MRPL17, DNAJA1, ZEB2, PELI3, DERL3, EIF2S2, NAP1L1, OAZ1, IRF1, PTPRC, SNU13, CDC25B, DGKZ, TRIP11, HSPA8, MGAT1, TCF3, DLD, SSB, FUCA1, RAB5C, CD3D, TARP, ANP32B, FAM3C, TCOF1, NSA2, DCTN2, LAPTM5, VMP1, GRK2, JPT1, GZMA

Column: 41598_2023_32308_MOESM3_ESM.xlsx-T_cells_1-gene
Caption: the MD susceptible birds than in resistant birds (Fig. 4B; Suppl. Tables 2 and **3**)  Supplementary Table 3
Genes (80): RPL8, ZEB2, NCOA4, NASP, PRKCD, TMPO, HIC2, GNG2, DUT, CD74, ACVR1, SMC2, LDHA, NMRK2, ETS1, H3-5, IFNG, PARS2, USP33, PGLS, H2AZ1, TRAPPC12, MRPS9, S1PR1, HMGCR, MRPL24, NDUFAF8, BANF1, EOMES, NANS, SDF2, P2RY4, MAFB, SLIRP, PPWD1, HYOU1, CIP2A, CCL4, CEPT1, RIF1, FDFT1, GNLY, ACTB, GZMA, OTUB1, MT-ND1, CD5, ZNF644, GPX1, ATP5F1B, CYTH4, CBX4, ARHGEF3, INCENP, BIN2, PPP6C, SUB1, RRM2, PHF10, ALDOC, AHCYL1, MT-ND6, MT-CO1, RASGEF1B, HMGB2, MCM5, KIF4B, HAVCR1, BTG2, TP53INP1, RAB20, PSMD12, ADSS2, SETDB1, MT-ND5, HNRNPA3, BTG1, IL7R, RPS16, EEF1D

Column: 41598_2023_32308_MOESM3_ESM.xlsx-Granulocytes_1-gene
Caption: the MD susceptible birds than in resistant birds (Fig. 4B; Suppl. Tables 2 and **3**)  Supplementary Table 3
Genes (48): RAP1B, LRP3, UBXN2B, DPY30, XPR1, PPT1, MRPL18, RPS28, CDK12, MTA1, GIGYF2, TRA2A, STAT5A, THOC5, HS3ST1, GNLY, SLC37A1, DARS1, BAZ1B, ECI2, HIGD1C, SDC4, MARCKSL1, KMT2D, SAP18, XRCC5, MRPL23, OTUB1, TALDO1, USP36, POLR2J, GZMA, CEP350, MAP2K2, HNRNPD, USP34, RDM1, STX17, C1GALT1, TOMM7, SMAP1, S100A6, COX4I1, AKR1B1, LRRC8B, BCL6, ARF6, ATP5MJ

Column: 41598_2023_32308_MOESM3_ESM.xlsx-Macrphages_1-gene
Caption: the MD susceptible birds than in resistant birds (Fig. 4B; Suppl. Tables 2 and **3**)  Supplementary Table 3
Genes (61): F10, FOXG1, NPC2, SEC14L1, MYH9, SLC2A14, IFIT5, LRRFIP2, BCL2L1, FAM241A, PCMTD1, PDGFB, GP1BB, TRPC3, SVIL, TUBB1, ITGA2B, MXD4, PPP1R3C, CD63, KDM5B, FXYD6, SUSD1, MEMO1, HSP90B1, SRC, FLNB, CXCL13, ADSS2, ACTN1, BEND7, RARRES2, TESC, PLS3, GNAI2, SVBP, ERGIC2, DNASE1L3, BRD10, HDC, KMT2C, COX6A1, CREG1, ARHGEF12, TIMP3, ITGB1, RALGAPA1, GNLY, UQCRB, CACTIN, RAB8B, CTTN, BRD3, IFRD1, HPCAL1, STX2, RGS19, FKBP11, DDC, HHEX, RBM26

Column: 41598_2023_32308_MOESM3_ESM.xlsx-Macrophages_2-gene
Caption: the MD susceptible birds than in resistant birds (Fig. 4B; Suppl. Tables 2 and **3**)  Supplementary Table 3
Genes (29): RBX1, MARCKSL1, COTL1, TARP, NDUFA8, CDK6, PTBP1, SC5D, CCL1, ELOC, ELMO1, FDFT1, ATP6V0E1, EXOSC2, NR1H3, COMMD2, JMJD1C, ATOX1, NMRK2, GZMA, SLC25A5, GSPT2, DPM1, EYA3, SUMO1, FAM3C, GNLY, SAXO6, GPX1

Column: 41598_2023_32308_MOESM3_ESM.xlsx-Granulocytes_2-gene
Caption: the MD susceptible birds than in resistant birds (Fig. 4B; Suppl. Tables 2 and **3**)  Supplementary Table 3
Genes (26): ALDOC, HSPA8, TACC3, ARPC2, TPD52L2, MBNL3, ESYT2, HINT2, CORO1C, MRPL13, IRF9, MTA1, ACTN1, FBXO46, LDHB, TAF5L, OASL, IKZF1, MT-ND4, YWHAZ, MICU1, RTN4, GNLY, SRSF2, DCAF13, SPCS3

Column: 41598_2023_32308_MOESM3_ESM.xlsx-T_cells_2-gene
Caption: the MD susceptible birds than in resistant birds (Fig. 4B; Suppl. Tables 2 and **3**)  Supplementary Table 3
Genes (26): SMARCA2, MT-CO1, MT-ND4, TMEM258, SLC25A5, TAF3, RPS14, UBB, GPATCH4, CD247, PSMA6, ATF4, ZYX, S100A10, EDF1, HSP90B1, IKZF1, SSH2, HMGB1, DBI, COX5A, GZMA, CNP, MT-ND1, NUCKS1, GNLY
